Paper: PMC10641949
Gene lists read by software from the paper's tables and supplementary files (Rummagene). Names were converted to human gene symbols, whatever the organism studied; row order is not kept.

Column: 12575_2023_Article_223.nxml--Gene_Name
Caption: monitoring (PRM) technique to quantify the expression of 10 selected proteins (detailed in Table **2**)  The selected proteins validated by PRM and discovered proteinsp-value(PRM)FGGFGBMMRN1CFIVWFFCN2C9CFHR5MBL2AFM
Genes (10): FGG FCN2 CFHR5 MBL2 MMRN1 FGB C9 VWF AFM CFI
